Source: Rummagene, which extracts columns of genes from supplementary tables. Genes are given as human symbols even where the study used another organism, and not in the table's order.

Genes (5): BCL6, CREBBP, E2F8, PAX5, RGS13
Column: advancesADV2021006069.nxml--Unnamed_0
Caption: for the CREBBP and PAX-5 proteins, only 1 HLA ligand per protein was found (**Table 1**)  HLA ligands identified from DLBCL markers and disease-specific HLA ligandsIFN-γHLA ligands from proteins used as DLBCL markersBCL6CREBBPCD79A/BPAX5HLA ligands not presented in healthy cellsRGS13E2F8

Paper: PMC9327544
